Paper: PMC12089688
Source: Rummagene, which extracts columns of genes from supplementary tables. Genes are given as human symbols even where the study used another organism, and not in the table's order.

Column: jkms-40-e68-s001.xls-jkms-40-e68-s001-Supplementary_Table_1_List_of_autosomal_recessive_neuromuscular_disease_genes; jkms-40-e68-s004.xls-jkms-40-e68-s004-Supplementary_Table_4_Carrier_frequency_and_predicted_genetic_prevalence_in_the_Korean_population
Genes (267): AARS2 ABHD5 ACAD9 ACADVL ADCY6 ADGRG6 ADPRS ADSS1 AGL AGRN AHNAK2 ALDH3A2 ALG14 ALG2 ALPK3 ALS2 AMPD2 ANO10 ANO5 AP4B1 AP4M1 AP4S1 AP5Z1 APTX ARL6IP1 ASAH1 ASCC1 ATG5 ATG7 ATM ATP13A2 ATP2A1 B3GALNT2 B4GALNT1 B4GAT1 BIN1 CAPN1 CAPN3 CASQ2 CAVIN1 CCT5 CFL2 CHAT CHKB CHP1 CHRNG CLN3 CLTCL1 CNTN1 CNTNAP1 COA7 COL13A1 COLQ COQ5 COQ8A COX15 COX20 COX6A1 CRPPA CTDP1 CWF19L1 CYP2U1 CYP7B1 DAG1 DDHD1 DDHD2 DNAJB2 DOK7 DOLK DPAGT1 DPM1 DPM2 DPM3 DYSF ENO3 ENTPD1 ERLIN1 ERLIN2 ETFA ETFB ETFDH EXOSC3 EXOSC8 FA2H FARS2 FGD4 FKRP FKTN FLAD1 FLVCR1 FXN FXR1 GAA GAN GATAD1 GBA2 GBE1 GDAP2 GFPT1 GGPS1 GJC2 GLDN GLE1 GMPPB GNE GOLGA2 GOSR2 GRID2 GYG1 GYS1 HACD1 HACE1 HEXB HINT1 HSPG2 IBA57 INPP5K ISCU ITGA7 JAG2 KARS1 KIF1C KLC2 KLHL40 KLHL41 KY LAMA2 LARGE1 LDHA LIMS2 LMOD3 LPIN1 LRIF1 LRP4 MAG MAP3K20 MARS2 MCM3AP MCOLN1 MEGF10 MICU1 MPDU1 MPV17 MRE11 MRPL3 MRPL44 MSTN MTMR2 MTO1 MTPAP MTRFR MUSK MYL1 MYMK MYO18B MYO9A NDRG1 NDUFAF1 NEB NEK9 NGF NKX6-2 NMNAT2 NT5C2 NTRK1 NUP155 PAX7 PCNA PEX7 PFKM PGAM2 PGM1 PHYH PIGK PIP5K1C PLEKHG5 PNKP PNPLA2 PNPLA6 PNPLA8 POMGNT1 POMGNT2 POMK POMT1 POMT2 POPDC1 POPDC3 PRDM12 PREPL PRUNE1 PSAT1 PYGM PYROXD1 RAPSN RBCK1 RBM7 RETREG1 RFC1 RNF216 RNF220 RPH3A RUBCN RXYLT1 RYR3 SACS SBF1 SBF2 SCYL1 SGCA SGCB SGCD SGCG SGPL1 SIGMAR1 SIL1 SLC18A3 SLC22A5 SLC25A1 SLC25A20 SLC25A46 SLC52A2 SLC52A3 SLC9A1 SMN1 SNX14 SORD SPART SPEG SPG11 SPG21 SPTBN4 STAC3 SURF1 SVIL SYT14 TDP1 TDP2 TECPR2 TECRL THG1L TK2 TNNT1 TOMM70 TOR1AIP1 TPP1 TRAPPC11 TRDN TRIM2 TRIM32 TRIM54 TRIM63 TRIP4 TSFM TTPA UBA5 UNC13A VPS13D VPS37A VPS41 VRK1 VWA1 VWA3B WDR73 WWOX XRCC1 ZBTB42 ZFYVE26

Column: jkms-40-e68-s002.xls-jkms-40-e68-s002-Supplementary_Table_2_Classification_of_356_764_variants_of_267_autosomal_recessive_neuromusular_diseases_in_the_Korean_population
Genes (266): AARS2 ABHD5 ACAD9 ACADVL ADCY6 ADGRG6 ADPRS ADSS1 AGL AGRN AHNAK2 ALDH3A2 ALG14 ALG2 ALPK3 ALS2 AMPD2 ANO10 ANO5 AP4B1 AP4M1 AP4S1 AP5Z1 APTX ARL6IP1 ASAH1 ASCC1 ATG5 ATG7 ATM ATP13A2 ATP2A1 B3GALNT2 B4GALNT1 B4GAT1 BIN1 CAPN1 CAPN3 CASQ2 CAVIN1 CCT5 CFL2 CHAT CHKB CHP1 CHRNG CLN3 CLTCL1 CNTN1 CNTNAP1 COA7 COL13A1 COLQ COQ5 COQ8A COX15 COX20 COX6A1 CRPPA CTDP1 CWF19L1 CYP2U1 CYP7B1 DAG1 DDHD1 DDHD2 DNAJB2 DOK7 DOLK DPAGT1 DPM1 DPM2 DPM3 DYSF ENO3 ENTPD1 ERLIN1 ERLIN2 ETFA ETFB ETFDH EXOSC3 EXOSC8 FA2H FARS2 FGD4 FKRP FKTN FLAD1 FLVCR1 FXN FXR1 GAA GAN GATAD1 GBA2 GBE1 GDAP2 GFPT1 GGPS1 GJC2 GLDN GLE1 GMPPB GNE GOLGA2 GOSR2 GRID2 GYG1 GYS1 HACD1 HACE1 HEXB HINT1 HSPG2 IBA57 INPP5K ISCU ITGA7 JAG2 KARS1 KIF1C KLC2 KLHL40 KLHL41 KY LAMA2 LARGE1 LDHA LIMS2 LMOD3 LPIN1 LRIF1 LRP4 MAG MARS2 MCM3AP MCOLN1 MEGF10 MICU1 MPDU1 MPV17 MRE11 MRPL3 MRPL44 MSTN MTMR2 MTO1 MTPAP MTRFR MUSK MYL1 MYMK MYO18B MYO9A NDRG1 NDUFAF1 NEB NEK9 NGF NKX6-2 NMNAT2 NT5C2 NTRK1 NUP155 PAX7 PCNA PEX7 PFKM PGAM2 PGM1 PHYH PIGK PIP5K1C PLEKHG5 PNKP PNPLA2 PNPLA6 PNPLA8 POMGNT1 POMGNT2 POMK POMT1 POMT2 POPDC1 POPDC3 PRDM12 PREPL PRUNE1 PSAT1 PYGM PYROXD1 RAPSN RBCK1 RBM7 RETREG1 RFC1 RNF216 RNF220 RPH3A RUBCN RXYLT1 RYR3 SACS SBF1 SBF2 SCYL1 SGCA SGCB SGCD SGCG SGPL1 SIGMAR1 SIL1 SLC18A3 SLC22A5 SLC25A1 SLC25A20 SLC25A46 SLC52A2 SLC52A3 SLC9A1 SMN1 SNX14 SORD SPART SPEG SPG11 SPG21 SPTBN4 STAC3 SURF1 SVIL SYT14 TDP1 TDP2 TECPR2 TECRL THG1L TK2 TNNT1 TOMM70 TOR1AIP1 TPP1 TRAPPC11 TRDN TRIM2 TRIM32 TRIM54 TRIM63 TRIP4 TSFM TTPA UBA5 UNC13A VPS13D VPS37A VPS41 VRK1 VWA1 VWA3B WDR73 WWOX XRCC1 ZBTB42 ZFYVE26

Column: jkms-40-e68-s003.xls-jkms-40-e68-s003-Supplementary_Table_3_A_list_of_all_165_literature_or_manually_verified_variants_in_autosomal_recessive_neuromuscular_disease_genes
Genes (95): AARS2 ACAD9 ACADVL ADGRG6 ADSS1 AGL AHNAK2 ALPK3 ALS2 ANO10 AP5Z1 APTX ATM ATP13A2 ATP2A1 CAPN3 CHRNG CLN3 CNTNAP1 COA7 CRPPA CYP2U1 CYP7B1 DDHD1 DDHD2 DOK7 DPAGT1 DYSF ENO3 ERLIN1 ETFDH EXOSC3 FGD4 FKRP FKTN GAA GBA2 GJC2 GMPPB GNE GRID2 GYG1 GYS1 HEXB HSPG2 KLHL40 LAMA2 LDHA LMOD3 LPIN1 LRP4 MCM3AP MEGF10 MTMR2 MYMK MYO18B MYO9A NDRG1 NEB NKX6-2 NTRK1 PGAM2 PLEKHG5 PNKP PNPLA6 PNPLA8 POMGNT1 POMT1 POMT2 PREPL PYGM PYROXD1 RAPSN RBCK1 SACS SBF1 SBF2 SCYL1 SGCA SGCB SLC22A5 SLC25A20 SORD SPART SPG11 SPTBN4 STAC3 TRAPPC11 TRDN TRIP4 TTPA VPS13D VPS41 VWA3B XRCC1
